Paper: PMC8651693
Gene lists read by software from the paper's tables and supplementary files (Rummagene). Names were converted to human gene symbols, whatever the organism studied; row order is not kept.

Column: 41467_2021_27398_MOESM18_ESM.xlsx-FIG_7B-Unnamed_1
Genes (37): RPLP0, RPL26, RPL23, RPL13A, RPL18A, RPL7, RPL3L, RPL31, RPL13, RPL34, RPL32, RPL30, RPL22, RPL15, RPL37A, RPL28, RPL27A, RPL23A, RPL36, RPL10, RPL35A, RPL4, RPL6, RPL35, RPL10A, RPL14, RPL12, RPL27, RPL21, RPL7A, RPL9, RPL5, RPL3, RPL18, RPL24, RPL19, RPL8

Column: 41467_2021_27398_MOESM18_ESM.xlsx-FIG_7B-Unnamed_16
Genes (29): RPS24, RPS15, RPS6, RPS3A, RPS5, RPS15A, RPS3, RPS16, RPS21, RPS26, RPS19, RPS13, RPS14, RPS28, RPS23, RPS9, RPS20, RPS27, RPS29, RPS25, RPS17, RPS27L, RPS4X, RPS12, RPS10, RPSA, RPS2, RPS8, RPS11
